Paper: PMC12846922 (part 3 of 3)
Source: Rummagene, which extracts columns of genes from supplementary tables. Genes are given as human symbols even where the study used another organism, and not in the table's order.

Column: 41388_2025_3662_MOESM2_ESM.xlsx-Table_S7-Table_S7_DEGs_regulated_by_EZH2_inhibitors_in_LNCaP_cells_after_2_days_of_treatment_log2_FC_0_585_padj_0_05_related_to_figure_S5C
Genes (65): ABCG1, ACSL4, ADAMTS7, AHNAK2, AKAP5, ANTXR1, ARNT2, BMI1, BTNL9, CACNA1D, CACNA1H, CD24, CDKN1C, CERK, CHAC1, CHST15, DAPK1, EPHA7, FOXD1, FOXO1, FSCN1, GNAQ, GPNMB, ID2, IGSF3, KLHL24, LAMB1, LMX1B, MAP2, MDK, METRNL, MSI1, NKD2, NR3C2, NUAK1, OLFM2, OR51E1, PALMD, PDGFA, PIK3R1, PLA2G2A, PLK2, POMK, PTPRR, RAB27A, RIPOR2, SDC2, SESN3, SLPI, SOX9, SPRED1, STARD9, SYNM, THBS1, TMEFF2, TNFRSF19, TNIK, TRPM8, TWIST1, UGT2B10, UGT2B15, UGT2B17, VASH1, ZNF697, ZNF850
